Paper: PMC9825267
Source: Rummagene, which extracts columns of genes from supplementary tables. Genes are given as human symbols even where the study used another organism, and not in the table's order.

Column: deac243_supplementary_table_siii.xlsx-E2-https_academic_oup_com_nar_article_47_D1_D253_5146188_129631267; deac243_supplementary_table_siii.xlsx-TR_ENRICH_STATS-E2
Caption: with the complete list of miRNAs detected in the PCR panel (P < 0.05) (**Supplementary Table SIII**)  Click here for additional data file
Genes (199): NIPBL USF2 NRF1 TCF7L2 SNAI2 TTF1 GABPA PBX3 TP53 CDK4 TAF1 NFKB1 SRF CDK9 ETS1 SP2 EZH2 KDM2B SMC1A ZBTB16 STAT1 PRDM1 PAX5 JUNB ZNF143 BMI1 GRHL2 ATF3 SPRR2A RUNX1T1 PLK1 JUND FGFR1 CTCF RUNX3 BRD4 EP400 KLF5 E2F2 TCF3 PPARA NFE2L2 E2F3 TFAP4 SIX5 MED1 RUNX1 CBFB TGFB1 HMGN3 PELP1 PKM PRAME KAT2B TP73 JUN GATA3 HEXIM1 KMT2D EP300 MAPK14 TBP NOTCH1 HIF1A YAP1 HCFC1 KMT2A TP63 TFAP2A REST TLX3 GATA1 MYOD1 ZEB2 FOSB FOS CTNNB1 KLF8 BRD3 IRF3 YY1 AR BCOR SP1 KDM5B BMAL1 MYB USF1 E2F6 KLF11 NFE2 TCF4 RBPJ AGO2 ZBTB7A PML CHD2 TEAD4 ETS2 TEAD1 MUC1 IRF1 HES1 SOX9 EGR1 ZBTB33 ZNF384 FOXM1 NFYB CDKN2A SPI1 MYC BCL6 FUS NKX2-5 DNMT3A PTEN NANOG HDAC3 GREB1 POU2F2 FOXA1 SUPT5H NFYA CREB1 TCF12 SMAD4 E2F4 ILF3 MAX STAT3 ESR1 SUMO2 MAZ TRIM28 BMPR1A BHLHE40 MITF LEF1 HDAC2 ARNT SNAI1 ELK3 AKT1 POU5F1 SIX2 SMAD3 RELA IRF4 NR3C2 ELF1 SIN3A HDAC4 GATA6 TWIST1 SOX10 FOXP3 STAT5B BMP4 BATF BRCA1 ERG WDR5 KDM6A TFAP2C KLF1 ELK1 BPTF PBX1 XBP1 RBBP5 CCND1 MYCN TLX1 NR3C1 FOSL1 ZEB1 MAPK1 ZNF76 MAFF E2F1 ASXL1 MXI1 SOX2 EED SREBF2 CEBPB LARP7 GTF2B SFPQ MNT FOXK1 PIM1 THAP11 HNF4A BCLAF1 NKX2-1 CBX3 ASCL2

Column: deac243_supplementary_table_siii.xlsx-PROGESTERONE-Unnamed_12; deac243_supplementary_table_siii.xlsx-TR_ENRICH_STATS-Progesterone
Caption: with the complete list of miRNAs detected in the PCR panel (P < 0.05) (**Supplementary Table SIII**)  Click here for additional data file
Genes (216): ARNT E2F1 CNOT3 CDK8 BRD2 DNMT3B NFYB ETS1 FOSL1 FOXA1 ZNF143 PBX1 ESR1 TRIM28 KLF11 TBL1XR1 RBBP5 TLX3 FOXM1 MAPK14 CEBPD SMC1A FOSB TAL1 ZEB1 ZBTB7A GATA3 EGR3 E2F4 FOS REL ATF2 ASXL1 CREB1 E2F6 SMAD3 RNF2 ATF3 BMI1 MNT ATF1 WDR5 NRF1 NR2F1 EP300 SAP30 MITF CEBPA NOTCH1 SNAI1 BCL6 USF1 BRD3 MED1 TBP E2F3 STAT3 AR SP4 JUN EHMT2 ZBTB33 CEBPB E2F7 RELB PIM1 TCF12 NR3C1 ZNF76 TCF7L2 E2F2 CDKN2A BMPR1A SIX5 AKT2 FOSL2 NFE2L2 MBD3 ATF4 SOX9 HES1 MYCN POU2F2 USF2 TTF1 NFE2 KLF5 TEAD1 LIN28B YAP1 FOXK1 FLI1 NFATC1 MYB CTCFL SREBF2 GATA1 STAT1 CBFB EGR1 IL6 TFAP2C KHSRP BPTF ERG KDM5B XBP1 SREBF1 SRF SP2 CCND1 PAX5 SIX2 FOXO3 ICE1 LARP7 INTS13 REST RELA TFAP4 TLX1 RBL2 EBF1 SPI1 EZH2 CTCF BRCA1 KDM1A YY1 CBX3 STAT5B PHF8 SUPT5H MYOD1 PTEN ELF1 FGFR1 MTA3 GABPA MAFK NKX2-1 TP53 HIF1A BRD4 TRIM25 NKX2-5 IRF1 ELK1 KDM2B NIPBL AKT1 AGO2 SOX2 PBX3 RUNX3 REPIN1 TEAD4 GTF2B SNAI2 BCLAF1 NFKB1 MAZ SIN3A SP1 PPARG HDAC4 TAF1 AHR RUNX1 KMT2A HMGN3 TFAP2A KLF4 EP400 NANOG MAX JUND BCOR NFYA FOXP3 CDK9 CCNT2 STAG1 EHF DNMT3A KLF1 FOXA2 PRDM1 NFIC MXI1 RB1 ZNF384 CHD2 HCFC1 GATA2 GATA4 SUMO2 PML RARA THAP11 HDAC1 TWIST1 TNF BCL3 CHD8 MYC SMC3 CDK4 BHLHE40 LIN28A MECP2 ZEB2 TRIM32 BMAL1 ETV1 RAD21

Column: deac243_supplementary_table_siii.xlsx-LH-Unnamed_12; deac243_supplementary_table_siii.xlsx-TR_ENRICH_STATS-LH
Caption: with the complete list of miRNAs detected in the PCR panel (P < 0.05) (**Supplementary Table SIII**)  Click here for additional data file
Genes (199): GATA3 NFE2L2 IRF1 TCF12 TCF7L2 SNAI1 STAT5B ARNT E2F1 SUMO2 E2F3 AR SMC1A BHLHE40 BMP4 NFYB KLF11 TP73 FOXO1 BRD4 WDR5 PML NR3C2 EP400 HCFC1 ZEB1 KDM5B TRIM25 FOXP3 MRTFA ZBTB16 KLF1 FOSL1 REPIN1 TRIM28 USF2 FOSB NFYA YAP1 RBBP5 IFNG SP1 TAF1 GABPA LEF1 GATA6 ZBTB7A BCLAF1 NFIC SRF E2F7 JUNB TEAD1 ELK1 RELA KMT2D ELF1 TFAP2C CBFB KMT2A BMAL1 CHD2 TCF3 TFAP2A BATF HMGN3 RUNX1T1 MYB IRF3 STAT1 TLX1 TET2 YY1 ILF3 MED1 JAG1 TCF4 KLF5 SUPT5H GREB1 E2F4 KDM2B REST HDAC2 HEXIM1 ETS1 SPI1 JUN THAP11 CTCF ZNF76 RXRA TBP GATA1 MAPK1 MYC CEBPB STAG1 PPARG TEAD4 ELK3 NFKB1 TFAP4 HNF4A JUND EZH2 SP2 NKX2-5 HDAC3 IFNB1 PBX1 BCOR NRF1 BRCA1 SRC ETS2 MYOD1 BRD3 POU2F2 MAFF E2F6 RBPJ NR1H2 HIF1A ZBTB33 CTNNB1 FGFR1 CEBPA EED KDM6A BPTF CDK9 STAT3 SIN3A RARA ZNF384 TP63 VDR POU5F1 FOXA2 NKX2-1 MAZ PRDM1 CBX3 AKT1 NR3C1 MYCN KLF2 SMAD4 SOX10 NIPBL CREB1 TTF1 SOX9 SFPQ FOS TP53 EGR1 SNAI2 DDX6 SIX2 KLF4 PAX5 ATF3 TGFB1 PPARA SIX5 RUNX1 EP300 AGO2 GTF2B RUNX3 ESR1 SMAD3 IRF4 SREBF2 PRAME HDAC4 MITF DNMT3A ERG BCL6 ZEB2 RREB1 MAX LARP7 TAL1 MYOCD NOTCH1 PBX3 XBP1 USF1 FOXM1 RAD21 NFE2 ASXL1 ZNF143 FOXA1 MXI1

Column: deac243_supplementary_table_siii.xlsx-FSH-Unnamed_11; deac243_supplementary_table_siii.xlsx-TR_ENRICH_STATS-FSH
Caption: with the complete list of miRNAs detected in the PCR panel (P < 0.05) (**Supplementary Table SIII**)  Click here for additional data file
Genes (192): TCF3 PML ATF3 TFAP2A BRD3 CHD2 XBP1 BMAL1 TTF1 BMP4 USF2 BCLAF1 MYC IRF4 REST SMC1A SMAD4 NR1H2 CBFB RBBP5 LIN28A CTCF GABPA RELA AR TFAP2C IFNG ASXL1 KMT2A SIN3A SRC EP300 FOXP3 NIPBL SOX9 ZBTB33 SRF E2F1 ZNF76 MYCN MYB MITF HDAC4 BRD4 GREB1 ESR1 JUND VDR NFYA TGFB1 CTNNB1 ZEB2 EP400 GATA6 FGFR1 JAG1 TLX1 ELK3 EPAS1 HNF4A KLF2 KDM6A BCOR ZBTB16 CREB1 POU5F1 NOTCH1 RREB1 BHLHE40 YY1 MAX RXRA LARP7 PRAME NFE2L2 ZEB1 TBP KLF4 TET2 TRIM25 FOSB SP2 USF1 TAF1 MRTFA RUNX1T1 HIF1A TFAP4 EZH2 PBX1 DNMT3A EED ELK1 SIX5 HCFC1 ZNF384 IRF3 PAX5 MAFF HDAC3 STAT5B KMT2D SREBF2 ZNF143 ELF1 E2F6 ERG FOXO1 MAZ BCL6 AGO2 SUPT5H GTF2B IRF1 MED1 PPARA SMAD3 PPARG BRD2 ETS2 IFNB1 CEBPB NKX2-5 NKX2-1 JUNB TEAD1 BPTF FOXA1 PBX3 ETS1 HEXIM1 TEAD4 NRF1 TRIM28 HMGN3 EGR1 RARA FOSL1 THAP1 MXI1 AKT1 MYOD1 LEF1 STAT1 TP63 SFPQ RBPJ NFE2 SP1 NFYB BRCA1 KLF5 SNAI2 SUMO2 TAL1 CBX3 RUNX3 CDK9 KDM5B BATF ARNT NR3C2 FOS TCF4 JUN MYOCD KLF11 STAT3 FOXM1 TCF12 HEY1 SIX2 POU2F2 E2F4 DDX6 ILF3 THAP11 SPI1 MAPK1 GATA3 TP73 RUNX1 YAP1 KLF1 NR3C1 ZBTB7A HDAC2 SOX10 GATA1 TP53 TCF7L2 NFKB1

Column: deac243_supplementary_table_siii.xlsx-TF_ENRICH-Term
Caption: with the complete list of miRNAs detected in the PCR panel (P < 0.05) (**Supplementary Table SIII**)  Click here for additional data file
Genes (279): ATF2 E2F7 HDAC4 WDR5 PRDM1 USF1 HCFC1 INTS13 SIX5 SP1 NKX2-5 GATA6 IL6 TCF7L2 CHD8 PKM FOXO1 E2F6 MTA3 KHSRP SIN3A GTF2B NRF1 ELK3 EP400 HIF1A PIM1 PRAME ILF3 MAFK STAT5B RBL2 KLF2 SNAI2 TP53 NIPBL BMI1 DNMT3A SOX2 VDR POU5F1 NFKB1 ESR1 GATA2 KLF5 TAF1 MBD3 ARNT SMC1A THAP1 EHMT2 TAL1 NFYB ICE1 EGR1 SRC AR LIN28A TBL1XR1 KLF8 KDM6A BCL6 IRF4 FOXP3 LARP7 REST NR3C1 ZBTB16 SAP30 NR2F1 IRF3 BRD3 MAPK14 KDM1A CDK8 STAT3 MECP2 MAFF SMC3 NFIC MYOCD ELF1 SIX2 TBP LIN28B SUPT5H RUNX1T1 YAP1 E2F2 HDAC3 EHF STAT1 FOSB TP73 GRHL2 TRIM28 GREB1 TGFB1 RELA JUND XBP1 CCNT2 TRIM32 ERG BRD4 NKX2-1 BCOR EPAS1 BRD2 MUC1 TP63 ETV1 MYC FUS SMAD4 MAPK1 RXRA HMGN3 IRF1 SPI1 SOX10 RB1 USF2 FOSL1 THAP11 EGR3 GABPA EBF1 SREBF1 BCLAF1 ASCL2 SP4 KLF4 RARA CEBPB FOXK1 MNT TFAP2A E2F4 CEBPD MAX BMPR1A SFPQ PHF8 RBBP5 TFAP4 HDAC1 CDKN2A TLX3 FOXM1 TLX1 MRTFA ZBTB7A ZNF384 HDAC2 BMP4 EED ZNF143 NANOG HNF4A RUNX1 ATF3 SP2 KLF11 TEAD1 PPARG EP300 REPIN1 SNAI1 BHLHE40 ZNF76 CTCF BATF BMAL1 TFAP2C CBFB MXI1 PLK1 BPTF NFE2 JUNB RAD21 HEXIM1 KAT2B RBPJ TTF1 RELB JUN MAZ REL FGFR1 PML DDX6 ASXL1 ZEB1 FOXA2 NFYA FOXA1 PBX3 ZBTB33 SOX9 HES1 STAG1 PTEN GATA3 AHR KDM5B SREBF2 PELP1 GATA4 CDK9 E2F1 TCF12 CDK4 NR3C2 KLF1 CTCFL ZEB2 HEY1 NFE2L2 FLI1 PPARA FOS TCF3 TET2 BRCA1 E2F3 NOTCH1 CHD2 TCF4 ETS1 SUMO2 YY1 CNOT3 ETS2 ATF4 CBX3 AGO2 TNF TRIM25 MYOD1 JAG1 PBX1 KMT2A BCL3 RREB1 MYB POU2F2 SMAD3 FOSL2 RUNX3 RNF2 EZH2 GATA1 MITF DNMT3B TEAD4 KDM2B SPRR2A FOXO3 MED1 ATF1 CREB1 IFNG AKT1 NFATC1 TWIST1 SRF CCND1 MYCN AKT2 ELK1 CEBPA LEF1 KMT2D NR1H2 PAX5 CTNNB1 IFNB1

Column: deac243_supplementary_table_siii.xlsx-TF_ENRICH-Term_1; deac243_supplementary_table_siii.xlsx-TF_ENRICH_ALL-TF; deac243_supplementary_table_siii.xlsx-TR_ENRICH_STATS-TF
Caption: with the complete list of miRNAs detected in the PCR panel (P < 0.05) (**Supplementary Table SIII**)  Click here for additional data file
Genes (377): RBPJ NANOG KDM1A KLF11 ZNF143 ILF3 KMT2D NR4A1 SETD1A GTF2B HOXD10 CTNNB1 MAPK14 NR2F1 POU2F2 HMGN3 BCLAF1 IRF1 JUN HEXIM1 SRF NFATC3 ASXL1 RNF2 ZNF76 E2F3 TLX3 SFPQ STAT5B REST UBTF PBX2 GABPA DNMT3A HOXB7 MITF FOSB SP4 CDK7 MBD3 BMPR1A NKX2-5 PHF8 REPIN1 GATA3 SMAD2 KLF1 JMJD1C WDR5 ATOH8 SIRT6 NR1H3 PBX1 EGR3 HNF4G IRF3 NR2F2 ZIC1 MAX MYF6 KLF4 MYOCD SIRT1 NFKB1 KDM6A GATA2 RUNX1 MRTFA EGR1 KHSRP EED SP1 ETS2 PPARA SRC EZH2 ATF4 SUPT5H TRIM24 BCL3 NFYC MAPK1 EHMT2 STAT3 STAT5A HIF1A TCF7L2 SIX2 FOXA1 PRDM1 FGFR1 MTA3 CHD1 MYOD1 SRSF1 LMO3 ZBTB7A BPTF AGO2 CCND1 HDAC1 HCFC1 CTCFL ARNT BCOR SUMO2 JAG1 MAFK POU5F1 NCOR2 SPI1 STAT6 HDAC4 PPARG YAP1 TAL1 NR1H2 IFNB1 KDM4A PAX4 GLI1 RELA CUX1 BANP MED12 E2F6 TET2 CHD2 FUS BHLHE40 PTEN RARA IL6 CEBPA TEAD1 LARP7 LIN28B IRF4 SREBF2 CDK4 RUNX3 GRHL2 TRIM25 TP73 NFYB RUNX1T1 FOXK1 NFE2 MYF5 ZEB2 KLF8 KDM2B PELP1 BATF ETV1 CBX3 TLX1 PBX3 SNAI2 GNRH1 PRAME HOXA9 FOXA2 NELFA ETV4 NKX2-1 NIPBL NRF1 TGFB1 MUC1 SMC3 POU2F1 CTCF TAF7 STAT1 TFAP4 LIN28A HEY1 HNF1A ETS1 TNFSF12 SAP30 RBL2 E2F2 CHD8 MXI1 BRD4 FOXO3 ERG JUND BRD3 EP400 TLR2 TTF1 NFKB2 TP63 USF2 TFAP2A MYOG DDX6 BMI1 FOS KMT2C ZBTB16 HMGA1 BCL6 SMC1A TLR4 USF1 KMT2A GATA6 ZBTB33 NFIC ESR2 LYL1 XBP1 SP2 NR3C1 MYH11 MYBL2 MNT KAT2B SPRR2A MYC ATF2 LEF1 PKM RCOR1 E2F7 TWIST1 NR2C2 TFAP2C FOXP2 BRCA1 JUNB AHR MYB GTF2F1 RFX5 SMAD3 SOX10 BACC1 SREBF1 RUNX2 BRD2 ING2 HDAC3 BACH1 FOXP3 TAF1 SOX9 TRIM32 IL1B RELB SMAD1 PIM1 THAP1 ZBTB17 PML RREB1 APEX1 ZEB1 BCL11A ETV5 PLK1 NR1H4 CNOT3 NFATC1 IL4 PSMD9 GATA4 MEF2C NR3C2 RXRA LMO2 NFE2L2 CCNT2 ELF3 GATA1 CDKN2A STAG1 E2F1 EPAS1 MAFF TP53 FOSL2 STAT2 CREBBP CBFB TAF15 CEBPB GREB1 PAX5 KLF3 RBBP5 DDX5 HOXB13 RB1 AKT1 CDX2 CREB1 DAXX AR NCOR1 EHF HNF4A TEAD4 FOXM1 NELFE ATF3 IKZF1 MAF TBP HOXA10 HES1 KLF5 ESR1 BMP4 TRIM28 SIN3A TCF12 EP300 GFI1 THAP11 ARID3A NFYA SNAI1 MEIS1 CDK6 NOTCH1 DNMT1 MAZ CDK8 MEF2A FLI1 INTS13 ELF1 HDAC2 IFNG SOX2 E2F4 OGG1 REL ZNF384 DNMT3B ASCL2 RAD21 KDM5B FOXO1 TCF3 TBL1XR1 BMAL1 SMAD4 GRHL3 SIX5 EGFR CDK9 FOSL1 ELK3 TCF4 FGF21 AKT2 MYCN ELK1 MECP2 ICE1 EBF1 MEN1 TNF CEBPD YY1 PGR ATF1 VDR MED1 SON KLF2
